Paper: PMC7826211
Source: Rummagene, which extracts columns of genes from supplementary tables. Genes are given as human symbols even where the study used another organism, and not in the table's order.

Column: SCI2021-6668866.nxml--Subunit
Caption: Here, we summarize the roles of various subunits of the esBAF complex in ESCs (**Table 1**)  The role of BAF subunits in mESCsBRG1BAF47BAF155BAF250aBAF45dBAF53aBRD9
Genes (5): ARID1A, BRD9, SMARCA4, SMARCB1, SMARCC1
